Paper: PMC13394744
Source: Rummagene, which extracts columns of genes from supplementary tables. Genes are given as human symbols even where the study used another organism, and not in the table's order.

Column: AME2-9999-0-s002.docx-4-Gene_Symbol; AME2-9-1813-s001.docx-4-Gene_Symbol
Genes (10): CAVIN2 DHX15 GRN H1-4 HNRNPK RPL23A RPS23 RPS5 SLC25A5 STK38
